Gene lists read by software from the paper's tables and supplementary files (Rummagene). Names were converted to human gene symbols, whatever the organism studied; row order is not kept.

Genes (6): BRCA1, MDM2, TGFBR1, TP53BP2, TP53INP1, XIAP
Column: v1.xml-Table_2-GENE

Paper: PMC2853025
